Paper: PMC9006275 (part 2 of 2)
Gene lists read by software from the paper's tables and supplementary files (Rummagene). Names were converted to human gene symbols, whatever the organism studied; row order is not kept.

Column: advancesADV2021004571-suppl5.xlsx-SRSF2mut_AML_Leucegene-Gene_Symbol
Caption: Click here for additional data file
Genes (1593): AAAS AACS AAMP AARSD1 AATF ABCA7 ABCC1 ABCD4 ABHD14A-ACY1 ABHD14B ABHD16A ABHD18 ABHD2 ABHD3 ABI1 ABI2 ABTB1 ACAD10 ACAD11 ACADS ACADVL ACAP3 ACCS ACOT8 ACSL5 ACSS1 ACTL6A ACTR10 ACTR1A ACTR1B ACTR6 ADA ADAM10 ADAM28 ADARB1 ADCY3 ADCY7 ADD1 ADHFE1 ADNP ADNP2 ADPGK AGBL5 AGO3 AGPAT5 AGTPBP1 AHCY AHCYL1 AHNAK AK6 AKAP8 AKAP9 AKNA AKR1C3 ALAS1 ALDH16A1 ALDH3B1 ALDH4A1 ALG11 ALG2 ALG8 ALKBH3 ALKBH6 ALKBH8 ALPK1 AMACR AMDHD2 AMPD2 AMT ANAPC5 ANKMY1 ANKRD11 ANKRD13A ANKRD13D ANKRD36 ANKRD36C ANKZF1 ANP32A ANXA11 AP1G2 AP3S1 AP3S2 AP4B1 AP4M1 APAF1 APBB3 APEH APEX2 APH1A APOBEC3B APOL1 APOL3 APTX ARAP1 ARB2A ARCN1 AREL1 ARFIP2 ARHGAP17 ARHGAP19 ARHGAP25 ARHGAP27 ARHGAP30 ARHGEF2 ARHGEF40 ARID1A ARID3A ARID5A ARIH2 ARMC6 ARMC7 ARMH1 ARRB2 ASB8 ASH2L ASPH ASTE1 ATAD2 ATAD3B ATAT1 ATE1 ATF2 ATG2A ATG5 ATG7 ATG9A ATM ATN1 ATOSA ATP10D ATP11A ATP13A1 ATP2B4 ATP2C1 ATP5MF ATP6V0A1 ATP6V0B ATP8A1 ATP8B4 ATP9B ATRIP ATXN2 ATXN2L ATXN3 ATXN7L1 AUH AUP1 AVL9 B3GALNT2 B4GALT1 B4GALT4 BACC1 BAHCC1 BAZ2B BBOF1 BBS2 BCKDK BCL11A BCL2L11 BCL2L12 BCORL1 BECN1 BEX4 BID BIN1 BIN3 BIRC6 BLM BLTP1 BMP1 BOD1 BOLA3 BRAF BRD1 BRD8 BRD9 BTAF1 BTBD3 BTD C16orf86 C1D C1orf162 C22orf39 C2CD5 C2orf68 C5orf15 C6orf136 C8orf58 CA5B CAD CALHM2 CALU CAMKK2 CAMTA1 CAP1 CAPN10 CAPN3 CAPN7 CARD19 CARD8 CARF CARS1 CASP2 CASP3 CASP8 CASP9 CAST CC2D1B CCAR2 CCDC174 CCDC28B CCDC88B CCDC88C CCDC91 CCDC92 CCM2 CCNDBP1 CCNL2 CCNT1 CCNT2 CCT5 CD164 CD300A CD44 CD47 CD83 CD84 CDADC1 CDC25A CDC26 CDC42SE1 CDCA3 CDK10 CDK19 CDK4 CDK5RAP2 CDK5RAP3 CDKN1C CDKN2C CELF1 CELF2 CENPO CENPU CEP164 CEP170 CEP295 CEP57 CEP63 CEP76 CEP83 CERS5 CFAP119 CFAP298 CGGBP1 CHD3 CHD4 CHD8 CHFR CHKB CHML CHPF2 CHTF18 CHTF8 CHTOP CIAO2A CKLF CLCN6 CLDND1 CLEC16A CLEC2B CLEC2D CLINT1 CLIP1 CLIP2 CLK2 CLK3 CLK4 CLN3 CLN5 CMC1 CMC2 CMPK1 CNDP2 CNN2 CNOT1 CNOT2 CNOT8 CNOT9 CNPY3 CNTRL CNTROB COA6 COASY COMMD4 COPA COPB2 COQ5 COQ6 COQ8B CORO7-PAM16 COX18 COX20 CPEB2 CPEB4 CPSF6 CPT1B CRAT CREB1 CREB3L4 CREBBP CRELD1 CRYZ CRYZL1 CSAD CSE1L CSGALNACT2 CSNK1D CSNK1G3 CSPP1 CTCF CTNND1 CTNS CTSL CUL3 CUL5 CWF19L1 CYB561D2 CYB5D2 CYP20A1 D2HGDH DAGLB DALRD3 DAPK1 DAXX DBNL DBT DCAF11 DCAF17 DCAF7 DCAF8 DCAKD DCLRE1C DCP1A DCP2 DCPH1 DCUN1D2 DCUN1D4 DDI2 DDIT3 DDX11 DDX21 DDX3X DDX42 DDX47 DDX5 DDX56 DDX59 DECR1 DENND1B DENND4C DGCR8 DGKA DGKZ DHODH DHRS1 DHRS4 DHRS7B DHX30 DHX34 DIABLO DIP2A DIS3L DLG1 DMAC2 DMAP1 DMTF1 DMTN DNAH1 DNAJA1 DNAJB12 DNAJC1 DNAJC10 DNAJC16 DNAJC19 DNAJC27 DNAJC5 DNASE1L1 DNM1L DNMT1 DOK3 DONSON DOP1A DPAGT1 DPEP2 DPH1 DPH2 DPH3 DPH5 DPH7 DPM2 DPP9 DPY19L3 DPYD DRAM2 DTNBP1 DTYMK DUS4L DUSP22 DXO DYRK1A EAF1 EED EEF1A1 EEF1AKMT2 EEIG1 EFTUD2 EGFL7 EGFL8 EGLN1 EHMT1 EHMT2 EIF2B2 EIF4A2 EIF4E3 EIF4G1 EIF4G3 EIF5 ELMO2 EMB EMC1 EMG1 EMID1 EMILIN2 EML2 ENO2 ENTPD4 ENTREP3 EPB41L2 EPG5 ERG ERLIN1 ERP29 ESYT2 ETFA ETFDH EWSR1 EXO1 EXOSC10 EXOSC3 EXOSC8 EZH2 FADS3 FAHD2A FAHD2B FAM107B FAM131A FAM135A FAM149B1 FAM219B FAM228B FAM3A FAM76B FAN1 FANCD2 FANCI FANCL FAR2 FASTKD4 FBH1 FBRS FBRSL1 FBXO22 FBXO33 FBXW2 FCF1 FCSK FES FGD3 FGGY FHOD1 FIP1L1 FKBP11 FLAD1 FLOT2 FLVCR1 FLYWCH1 FMNL1 FMNL3 FMR1 FNIP1 FOXRED1 FRYL FURIN FUZ FXR2 FYN FYRD1 GALE GALK2 GALNS GALNT6 GALNT7 GAPT GAPVD1 GART GATAD2A GBA2 GBE1 GBF1 GBP5 GFM2 GGA2 GGA3 GGCT GGCX GGT1 GIGYF2 GIT2 GK5 GKAP1 GLCCI1 GLOD4 GLT8D1 GLYR1 GMEB1 GMFG GMIP GMPPA GMPPB GNAS GNB4 GNL2 GNLY GNPNAT1 GNPTAB GOLGA4 GOLT1B GON4L GORASP1 GORASP2 GPAT4 GPATCH4 GPBP1 GPBP1L1 GPR137 GPSM2 GRAMD1A GRINA GRK3 GRK6 GSAP GSE1 GTF2E2 GTF3C1 GTF3C5 GUCY1A1 GUSB GZF1 HACL1 HACL2 HARS2 HBP1 HCFC1 HCK HDAC6 HDAC7 HDAC8 HDDC2 HECTD1 HECTD3 HELZ HERC1 HEXA HGF HIBCH HIF1A HINFP HIPK1 HIRA HK3 HLTF HMBS HMGCL HMGCR HMGXB4 HNRNPA2B1 HNRNPA3 HNRNPC HNRNPH3 HNRNPM HNRNPR HNRNPU HOMER3 HP1BP3 HPS4 HPS5 HSP90B1 HSPA9 HTATIP2 HTATSF1 HUWE1 HYCC2 IARS1 ICMT IDE IFI27L1 IFI44 IFNAR2 IFRD2 IFT122 IFT172 IFT38 IGF2BP2 IKBIP IKBKB IKZF1 IKZF5 IL11RA IL17RA IL17RC IL2RG IL6R ILK IMMP1L INCENP ING4 INPP5B INPP5K INPPL1 INSIG1 INTS11 INTS13 INTS14 INTS3 INTS6 INTS6L INTS8 IP6K2 IQCB1 IRAK4 IRF5 ITGA5 ITGA6 ITGAL ITGAX ITGB1 ITGB3BP ITIH4 ITM2C ITPR1 ITPR2 ITPRID2 IVD IVNS1ABP IWS1 JAK2 JKAMP JMJD1C JMJD7-PLA2G4B JUP KANSL2 KANSL3 KAT6B KATNBL1 KCTD18 KCTD20 KCTD9 KDM1B KDM2A KDM3B KDM6A KHDC4 KHNYN KIAA0319L KIAA0586 KIT KIZ KLHL12 KLHL2 KLHL20 KLHL24 KLHL6 KLHL8 KMT2A KMT5C KNOP1 KPNA1 KPNA6 KSR1 L3HYPDH L3MBTL2 L3MBTL3 LAMTOR3 LARP1 LARP4 LAS1L LATS2 LBH LCOR LGALS8 LIG1 LILRA2 LILRB2 LIMS1 LIN52 LLGL2 LMBR1 LMBR1L LONRF1 LOXL3 LPCAT3 LRPPRC LRRC14 LRRC25 LRRC27 LRRC28 LRRC70 LRRFIP2 LSM1 LST1 LTAP1 LTB4R LTBP3 LTBP4 LTO1 LUC7L LUC7L2 LUC7L3 LYSET M6PR MADD MAEA MAN2C1 MANBA MAP3K1 MAP3K12 MAP4K2 MAPK8 MAPK8IP3 MAPKAPK5 MAPKBP1 MARCHF6 MARK3 MATCAP1 MBD4 MBOAT7 MBTPS1 MCEE MCRIP1 MCRIP2 MDM2 MDN1 MDP1 ME2 MED16 MED23 MED6 MEGF6 MEMO1 METTL17 METTL21A METTL25B METTL3 MFF MFSD1 MFSD8 MGLL MGME1 MIA2 MICAL1 MICALL1 MIF4GD MINPP1 MIOS MIS12 MKNK1 MKS1 MLST8 MMP24OS MMS19 MOB4 MOGS MOSPD1 MOV10 MPC1 MPHOSPH6 MPI MPPE1 MPV17 MR1 MRFAP1L1 MRNIP MRPL2 MRPL22 MRPL33 MRPL51 MRPS11 MRPS12 MRRF MRTO4 MS4A3 MS4A6A MS4A7 MST1 MTA1 MTERF1 MTF2 MTHFSD MTMR10 MTMR14 MTMR2 MTMR3 MTO1 MTRF1L MTSS2 MTURN MTX1 MTX2 MUS81 MUTYH MVB12A MVP MX1 MX2 MXD3 MYO15B MYO18A MYO9A N4BP2L1 NAA16 NAA20 NAA38 NAA60 NABP1 NADK NADSYN1 NAGK NAGLU NAPRT NARF NARS1 NBEAL2 NCAPD2 NCAPD3 NCAPG2 NCBP1 NCF2 NCKAP5L NCOA5 NDE1 NDOR1 NDRG1 NDUFA8 NDUFAF5 NDUFAF6 NECAP1 NEDD1 NEK4 NEK6 NELFCD NFE2L1 NFKB1 NFKBID NFS1 NGDN NGLY1 NHERF1 NIN NKAPD1 NKTR NLRC5 NLRP3 NLRX1 NOC4L NOD1 NOL11 NOL8 NOM1 NOP16 NOP2 NOP56 NOP58 NPHP3 NPIPA1 NPL NPRL2 NPRL3 NQO2 NR1H3 NR2C2AP NSD1 NSMF NT5C2 NTMT1 NUDCD2 NUDT22 NUDT5 NUP155 NUP210 NUP214 NUP35 NUP42 NUP50 NUP54 OAF OCEL1 OCIAD2 ODF2L OFD1 OGA OGFOD2 OPA1 ORAI2 ORMDL1 OS9 OSBPL3 OSCAR OSGEP P2RX4 P2RX5 P2RX7 P4HA1 P4HTM PAAF1 PABIR2 PACRGL PAM PAN3 PANK2 PANK3 PANK4 PAPOLA PAPOLG PAQR3 PAQR6 PARL PARN PARP10 PARP4 PARP6 PBX3 PCCA PCGF3 PCID2 PCIF1 PCK2 PCM1 PCNT PCNX3 PCNX4 PCYT2 PDCD10 PDCD4 PDE3B PDE6B PDLIM2 PER1 PEX1 PFAS PFDN5 PGAP2 PGAP3 PGGHG PGPEP1 PGS1 PHB2 PHF12 PHF20 PHF7 PHF8 PHKA2 PHKB PHYKPL PIBF1 PICK1 PIDD1 PIGF PIGG PIGN PIGQ PIK3AP1 PIK3IP1 PIKFYVE PILRB PIN1 PINX1 PIP5K1A PITPNB PITRM1 PKD1 PKD2 PKN2 PLA2G15 PLA2G4B PLAGL1 PLAU PLCB2 PLD1 PLEC PLEKHA2 PLK4 PLSCR1 PLXNB2 PLXNC1 PLXND1 PM20D2 PMS2 PNISR POGLUT3 POLA2 POLB POLG POLK POLR1B POLR1C POLR1D POLR1H POLRMT POMGNT1 POP5 PORCN PPA2 PPIA PPIE PPIL3 PPM1K PPOX PPP1R12A PPP1R35 PPP1R3E PPP1R7 PPP1R8 PPP1R9B PPP2CA PPP2R5A PPP2R5C PPP3CA PPP4R1 PPP4R2 PPP4R3B PPP6R2 PQBP1 PRC1 PRDM8 PREB PRELID2 PREP PRG2 PRKAA1 PRKACA PRKACB PRKAG1 PRKCD PRKRA PRMT2 PROSER3 PRPF18 PRPF3 PRPF4 PRPF40A PRPF8 PRPSAP2 PRR3 PRRC2B PRRC2C PRUNE1 PSD4 PSENEN PSMA4 PSMB9 PSMC3IP PSMC6 PSMD1 PSMD13 PSMG1 PTAR1 PTBP1 PTBP2 PTCD3 PTGES3L-AARSD1 PTGS1 PTK7 PTPN12 PTPN18 PTPN2 PTPN7 PTS PTTG1IP PUM1 PWWP2A PYROXD1 QTGAL R3HCC1L RAB10 RAB18 RAB29 RAB2B RAB34 RAB44 RAB5B RAB6A RABGGTB RACGAP1 RACK1 RAD1 RAD51 RAD52 RALA RALGDS RANBP10 RAPGEF2 RARS1 RASGRP3 RASSF5 RB1CC1 RBL2 RBM10 RBM42 RBM5 RBM6 RCCD1 RCE1 RCN2 RCOR3 RCSD1 RDH11 REC8 RECQL5 RELCH RELT RER1 RETREG3 REXO1 REXO2 RFWD3 RGL4 RGS14 RHBDD2 RHBDF2 RHOT2 RHPN1 RIGI RIMKLB RINT1 RIPK3 RIT1 RMDN1 RNF121 RNF123 RNF145 RNF146 RNF166 RNF167 RNF170 RNF181 RNF185 RNF19A RNF31 RNF34 RNF4 RNF44 RNFT1 ROBO3 ROCK1 ROGDI RPAIN RPL13A RPL22L1 RPL28 RPL29 RPL32 RPL36A RPL37A RPLP0 RPP30 RPS14 RPS18 RPS19 RPS24 RPS27A RPS6KA3 RPS6KC1 RREB1 RRM2B RSRC2 RTEL1 RTN4 RUNX1 RUNX2 RYK SACM1L SAMD8 SANBR SAR1A SARM1 SCAF11 SCAMP1 SCAMP4 SCAP SCARB1 SCLT1 SCLY SCMH1 SCP2 SCRIB SCYL1 SDAD1 SDCCAG8 SEC16A SEC24B SEC24C SEC31A SEC31B SEC61A2 SEC62 SECISBP2 SELENOO SEMA4D SENP1 SENP2 SEPSECS SEPTIN1 SERF2 SERGEF SERINC3 SERPINB8 SETD3 SETD5 SETDB2 SFI1 SGSM3 SH3BP2 SH3GL1 SHC1 SHLD2 SIGLEC10 SIGMAR1 SIK3 SIN3B SIRPB2 SIRT3 SIRT5 SKIC2 SLC12A4 SLC12A6 SLC15A3 SLC15A4 SLC16A5 SLC20A1 SLC22A16 SLC25A13 SLC25A14 SLC25A16 SLC25A26 SLC25A29 SLC25A3 SLC25A35 SLC25A36 SLC25A51 SLC26A6 SLC27A1 SLC27A3 SLC30A5 SLC30A6 SLC33A1 SLC33A2 SLC35A1 SLC35B2 SLC35H1 SLC38A2 SLC39A13 SLC39A6 SLC39A9 SLC43A2 SLC44A2 SLC50A1 SLC52A2 SLC66A1 SLC67A2 SLC6A6 SLC9A7 SLC9B2 SLC9D1 SLMAP SLTM SMAD2 SMAD4 SMARCC2 SMC4 SMCHD1 SMG7 SMIM19 SMIM29 SNRNP70 SNRPA1 SNX11 SNX14 SNX16 SNX20 SOAT1 SP100 SP140L SP3 SPAG5 SPAG9 SPART SPPL3 SPRING1 SPTAN1 SRD5A1 SRD5A3 SREBF1 SREK1 SRPK2 SRSF10 SRSF11 SRSF2 SRSF4 SRSF7 SSBP1 SSBP2 SSH1 ST3GAL6 ST7L STAB1 STARD3NL STAT2 STAT6 STAU2 STK16 STK40 STRADA STRAP STRN3 STRN4 STX10 STYXL1 SUGP1 SUN1 SUN2 SUPT20H SUSD1 SYNRG TAB1 TAF11 TAF15 TAF2 TANGO2 TARBP1 TARS2 TASOR TATDN3 TAX1BP1 TBC1D10C TBC1D14 TBC1D2B TBC1D7 TBCE TBCEL TBCK TBL1XR1 TBP TCEAL8 TCF3 TCF7L2 TCHP TCOF1 TDP1 TEC TENT2 TEP1 TES TESMIN TEX30 TFAM TFEC TFRC TGFBRAP1 THAP6 THAP7 THOC2 THOC5 THOC6 THTPA THUMPD2 THYN1 TIA1 TIAL1 TIMM21 TINF2 TM2D3 TMC6 TMC8 TMEM106A TMEM106C TMEM126B TMEM134 TMEM141 TMEM150A TMEM161B TMEM165 TMEM175 TMEM184C TMEM205 TMEM218 TMEM220 TMEM25 TMEM263 TMEM62 TMEM63A TMEM94 TMX2 TMX3 TNFAIP2 TNFRSF14 TNFRSF1A TNFSF12-TNFSF13 TNIP2 TOGARAM1 TOP2B TOP3A TOP3B TOR1AIP1 TOR2A TP53BP1 TP53I3 TPCN2 TPD52L2 TPM2 TPP2 TRA2A TRADD TRAPPC4 TRAPPC6A TREX2 TRIM11 TRIM14 TRIM5 TRIO TRIT1 TRMT1 TRMT2A TRMT2B TRMT61B TRMU TRNT1 TRPM7 TRPV2 TSC22D2 TSEN15 TSNARE1 TSPAN17 TSPAN31 TSPAN32 TSPOAP1 TSTD1 TTBK2 TTC31 TTC8 TTC9C TTF2 TTLL3 TTLL4 TTLL5 TUBA4A TUBE1 TUBGCP5 TUG1 TUT4 TXNDC11 TXNDC15 TXNDC16 TXNDC17 TYMP TYW1 U2AF1L4 UAP1L1 UBA5 UBA52 UBA7 UBAP2L UBE2D2 UBE2G1 UBE2K UBE2Z UBE3A UBE3C UBN1 UBP1 UBR2 UBR4 UBR5 UBXN11 UHRF2 ULK4 UNKL UPF1 UPP1 UPRT URI1 UROD USF1 USP21 USP25 USP30 USP4 UTP4 UTP6 VAPB VARS2 VEGFB VEZT VILL VMP1 VPS26C VPS29 VPS45 VPS4B VPS52 VPS8 VTI1A VTI1B WARS1 WASF1 WASHC1 WDR24 WDR45 WDR59 WDR75 WDR81 WDR90 WDR91 WIPF1 WIPF2 WNK1 WRN WRNIP1 WSB1 XAF1 XPO7 XPOT YBEY YBX1 YDJC YIF1A YIPF4 YJU2B YME1L1 YPEL3 ZBTB48 ZC3H11A ZCCHC10 ZCRB1 ZDHHC3 ZDHHC8 ZFAND6 ZFYVE1 ZKSCAN5 ZMIZ1 ZMYND11 ZMYND8 ZNF106 ZNF107 ZNF136 ZNF146 ZNF207 ZNF227 ZNF263 ZNF266 ZNF268 ZNF276 ZNF316 ZNF317 ZNF326 ZNF333 ZNF346 ZNF446 ZNF467 ZNF506 ZNF516 ZNF638 ZNF687 ZNF7 ZNF761 ZNF789 ZNF800 ZNF808 ZNF875 ZNG1A ZNG1E ZNG1F ZRANB2 ZSWIM7

Column: advancesADV2021004571-suppl5.xlsx-SRSF2mut_AML_unpublished-Gene_Symbol
Caption: Click here for additional data file
Genes (401): AARS2 ABCD4 ABHD14A-ACY1 ABHD14B ABI1 ACP1 ACTA2 ADARB1 ADPGK AFF3 AGO4 AHNAK ALAS1 ALG12 ANKFY1 ANKLE1 ANKMY1 ANKRD42 AOAH AP2B1 AP4B1 APAF1 ARFIP2 ARID2 ARL11 ARL6IP4 ARMC6 ARMC7 ARMH4 ARRB1 ARRB2 ATF2 ATF6B ATP10D ATP13A3 ATP5MF ATP6V0A1 ATXN2 B3GALNT1 B3GALNT2 B4GALT1 BAZ2B BCL10 BCL2L2 BEND5 BLZF1 BRPF1 BTN3A1 BTN3A3 C1D C1orf50 CAP1 CARS2 CBY1 CCDC102B CCDC66 CCDC88A CD300A CD55 CDC27 CDK10 CDK5RAP2 CEBPZOS CEP164 CEP57 CEP57L1 CEP72 CGRRF1 CHD3 CHD4 CHFR CHST12 CIAO2A CKLF CLINT1 CMC2 CMC4 COASY COX20 CROCC CRTC3 CRYZ CSNK1G3 CSPP1 CSTPP1 CUL2 CXorf38 CYFIP1 CYP2R1 DAZAP1 DCAF4 DDX31 DENND1B DENND4C DESI2 DEXI DGUOK DHODH DHRS4L2 DHTKD1 DLG1 DMAC2 DMTF1 DNAJC19 DNASE1L1 DOCK5 DPEP2 DPY19L2 DTYMK EAF1 EBPL EED EFCAB14 EHBP1 EHMT1 EHMT2 EME1 EMSY EPB41 ERC1 ETFRF1 ETS2 EWSR1 EXO5 EXOC3 EZH1 FAM120AOS FAM228B FASTKD1 FASTKD4 FBXL15 FBXO22 FCHSD2 FES FKBP11 FMNL3 FOXN2 FYN GABPB1 GALNT6 GGCT GLYR1 GMFG GNAS GORASP1 GPCPD1 GRK6 GTF3C5 HDAC6 HDAC8 HDDC2 HDHD5 HENMT1 HMBS HSPH1 HUWE1 HYAL3 IFI27L1 IFT88 IKZF5 IMMP1L INCENP INF2 ING3 INTS3 INTS8 IPO13 ITGB1BP1 IVD JMJD7-PLA2G4B JUP KBTBD4 KLC1 KLHL12 KMT5A KMT5C LARP4 LDLRAD4 LIME1 LMBR1 LST1 LTA4H LTBP3 LTBP4 LTC4S MACF1 MAN1A2 MAP3K8 MAP4K4 MAPK8IP3 MAPKAPK2 MARCHF6 MATCAP1 MCRS1 MCTP1 MDM4 MED24 METTL1 MIA2 MMP24OS MPDU1 MPI MRGBP MRI1 MROH6 MRPL33 MRPS7 MTMR12 MTMR14 MTMR2 MTO1 MUTYH MYNN MYO15B NADSYN1 NCAPG2 NCOR1 NDE1 NFATC1 NFE2L1 NIPA2 NOC2L NSUN2 NT5M NTMT1 NUCB2 ODF2L ORMDL1 OS9 OSBPL11 OXSM P3H4 P4HTM PAM16 PAPOLG PARL PCNT PDE6B PDSS1 PGAP2 PGPEP1 PGS1 PHF7 PHKA2 PIAS2 PIGF PIGN PIGQ PIK3R6 PKP4 PLAGL1 PLXNB2 PNISR PNKP POGZ POLL POLR1D PPIL3 PROK2 PRR3 PSMB9 PSPH PTBP2 PTGS2 PTP4A3 PWWP2A PXK RAP2C RAPGEF2 RBAK RBM6 RBPJ RELCH REV3L RGS5 RHBDD2 RHNO1 RHOT1 RHOT2 RIMKLB RIT1 RMP64 RNF111 RNF170 RNH1 ROGDI RPE RPL29 RPP38 RRM2B RTEL1 SAT1 SBF1 SCAF11 SCAF4 SCAI SCAMP3 SCARB1 SCLT1 SCML2 SCYL1 SEMA4D SETD5 SH3BP2 SIGLEC10 SIRPA SLC12A7 SLC25A17 SLC25A25 SLC38A7 SLC66A1 SLC9D1 SMG7 SPATA20 SPATA7 SPECC1L SPTAN1 SQSTM1 SRBD1 SRPK2 SRRD SRSF2 ST3GAL6 STK32C STK39 STRADA STRIP1 SUPT20H TAB2 TAF11 TAF1C TBC1D14 TBC1D24 TCF25 TCOF1 TDRD7 TEDC1 TELO2 TEPSIN TEX30 THAP6 TM7SF2 TMEM141 TMEM161B TMEM175 TMEM53 TMEM87A TMEM87B TMEM91 TNFAIP3 TNFRSF14 TNRC18 TOP6BL TOPBP1 TP53I3 TPRA1 TRA2A TRAPPC10 TRAPPC14 TRIM41 TRIP4 TRPV2 TSEN2 TTLL3 TUBE1 U2AF1L4 UBA52 UBXN11 UCHL5 UIMC1 USP21 USP24 USP36 VILL VKORC1L1 WDR20 WDR45 WDR73 WIPF1 XRRA1 YBEY YBX1 ZDHHC3 ZGPAT ZMYND8 ZNF107 ZNF143 ZNF217 ZNF266 ZNF268 ZNF3 ZNF362 ZNF467 ZNF678 ZNF684 ZNF688 ZNF713 ZNF85 ZNF875 ZSWIM7 ZWINT

Column: advancesADV2021004571-suppl5.xlsx-SRSF2mut_Tet2_AML_TCGA-Gene_Symbol
Caption: Click here for additional data file
Genes (568): AARSD1 ABCA7 ABCB8 ABCD4 ABCF3 ABHD18 ABI1 ABTB1 ACAD10 ACAP2 ACAP3 ACCS ADAM15 ADAM8 ADGRE2 ADPGK AGFG2 AKAP10 AKAP13 AKAP8 ALDH16A1 ALG13 ALKBH6 ANAPC15 ANAPC16 ANKMY1 ANKRD36 ANKRD36C ANXA11 AP4B1 APAF1 APBA3 ARHGAP23 ARMC8 ARPC4-TTLL3 ARRB1 ASCC2 ASPSCR1 ATF2 ATG13 ATG4B ATG7 ATP2A3 ATP5MF ATP8B4 ATR ATXN2 B4GALT3 BAP1 BAZ1A BAZ2B BCAP29 BCOR BLTP1 BOD1L1 BOLA3 BRD3 BRMS1 BTBD3 BTN2A1 BUD13 C1orf122 C3orf62 C6orf136 CABIN1 CAD CAPN15 CARD8 CASP1 CASP8 CATSPERH CC2D1B CCDC88C CCDC91 CCM2 CD44 CD96 CDC14A CDCA3 CDK10 CENATAC CEP192 CEP250 CEP57 CEP85 CHCHD7 CHD3 CHEK2 CHFR CHST11 CKAP2 CLEC2D CLIP2 CLN3 CLTC CMIP CMPK1 COASY COG2 COQ8A CORO7 CPNE1 CREB1 CREB3L4 CRTC1 CRYZ CTDP1 CTNND1 CUL9 CWF19L1 CYTH1 DBP DDI2 DENND3 DENND4B DEPDC5 DERL1 DGKA DGUOK DHDDS DHX29 DHX38 DHX40 DLG1 DMAC2 DMXL1 DNAJC2 DNAJC5 DNASE1L1 DNM1L DNM2 DNPEP DOCK2 DPAGT1 DPH5 DRAM2 DRG2 DTX2 DUS3L DVL2 DXO DYNC1I2 DYNC1LI2 ECT2 EFCAB14 EFL1 EHBP1L1 EHMT2 EIF2B4 EIF4E EIF4E3 ELMO1 ELMOD3 ELP2 EMC1 EMID1 ENTR1 EP400 EPDR1 EPS15L1 ETAA1 EZH1 EZH2 FAM193B FAM219B FAM3A FAM76B FASTKD4 FBXW11 FEM1C FES FHIP2B FIP1L1 FIRRM FKBP11 FLOT2 FMNL1 FMR1 FOXN3 FRG1 FUZ FYN GADD45A GALK2 GALT GBGT1 GGA3 GGCT GLYR1 GMIP GMPR2 GNAS GOLGA2 GOSR1 GPBP1L1 GPCPD1 GPS1 GRK3 GSK3B GSTZ1 GTF3C5 GUK1 HACL1 HCK HDAC6 HDAC8 HEXA HMGB1 HNRNPH1 HNRNPM HNRNPU HSD17B4 HUWE1 HYAL3 IDH3A IDUA ILRUN IMPDH1 INTS13 INTS3 INTS6 ITFG2 ITGA5 ITGAM ITGB1BP1 ITPR1 JAK2 JMJD7-PLA2G4B KANSL2 KARS1 KCTD20 KDM2A KDM4B KDM5C KIAA0319L KIF22 KIT KMT2C KMT2D LAIR1 LDAH LDB1 LDLRAP1 LETMD1 LGALS3BP LPXN LRCH3 LRRFIP2 LSM1 LSM6 LST1 LTB4R MACF1 MADD MAN1A2 MAN2A2 MAN2C1 MAP4K4 MAPK12 MAPK8IP3 MAPKAP1 MCM8 MCRIP1 MCTP2 MDC1 MDP1 METTL16 METTL23 METTL8 MFN2 MICA MIF4GD MKNK1 MLYCD MMS19 MPHOSPH9 MPI MPV17 MRM3 MRNIP MRPS25 MRRF MRTO4 MTA1 MTAP MTERF4 MTF2 MTFP1 MTHFSD MTO1 MVB12A MYCBP2 NAGPA NBAS NBEAL2 NBN NCOA2 NDE1 NDST1 NELFA NF1 NFU1 NLRC5 NMD3 NOC4L NOTCH2 NPEPPS NPHP3 NPRL2 NPRL3 NSMF NSRP1 NUMB NUP133 OCEL1 ODF2 OFD1 OGFOD3 ORC4 OSBPL1A OSBPL3 OSBPL5 OSBPL9 P2RX4 P4HTM PAN2 PAN3 PARP10 PARP8 PARPBP PBRM1 PCED1A PCF11 PCNX1 PDCD11 PDE7A PDIA5 PDK1 PDSS1 PEDS1-UBE2V1 PGGHG PGPEP1 PHC3 PHF8 PHPT1 PHYH PIBF1 PICALM PIGH PIGO PIGQ PIGU PIK3C3 PIK3CB PIP4K2A PIP5K1C PITRM1 PLB1 PLCB2 PLD4 PLEKHB2 PNISR PNPLA6 PNPLA8 POLL POLM POMGNT1 POP4 PPAN PPIE PPIL3 PPM1B PPM1M PPP6R3 PPRC1 PRKAR2A PRMT7 PRP4K PSMD2 PTBP3 PTCD3 PTOV1 PTPN7 PUS7 QSOX1 R3HDM1 R3HDM2 RAB40C RAB44 RACGAP1 RAD1 RAD17 RAD50 RAD51 RAD51AP1 RANBP10 RANBP3 RAP1GDS1 RAPGEF1 RAPGEF6 RASA3 RASSF4 RELCH RELT RETREG3 RHBDF2 RHNO1 RHOT2 RIPOR1 RIPOR2 RIT1 RITA1 RNF111 ROGDI RPE RREB1 SAP25 SART1 SAT1 SCAMP1 SCARB1 SCFD2 SCLT1 SCMH1 SCRN2 SEC24B SEMA4D SERPINB8 SETD5 SFI1 SGSM2 SH3BP1 SHPRH SIKE1 SLC16A3 SLC25A28 SLC25A29 SLC25A39 SLC25A44 SLC35A1 SLC35A3 SLC35F5 SLC38A10 SLC39A11 SLC43A3 SLC7A6OS SLC9D1 SLMAP SLTM SMG7 SMPD1 SNX14 SNX20 SNX27 SOCS7 SPAG9 SPAST SPEN SPTAN1 SRD5A3 SRPK2 SSH3 ST3GAL6 STAB1 STAT3 STAU1 STRAP STRN4 STX4 STXBP5 SUCO SUN2 SUPT20H SYNGR1 SYNRG SZT2 TAF1C TAGAP TAMM41 TBC1D23 TBC1D24 TCP1 TENT2 TFAM TFB2M TFEC THADA THAP6 THOC1 THOC5 THUMPD2 TIMM10B TIMM17B TIMM23B TLK2 TMC6 TMEM120A TMEM161A TMEM161B TMEM175 TMEM183A TMEM209 TMEM219 TMEM260 TNFRSF14 TOM1L2 TOP3B TPCN2 TPD52L2 TPM3 TRAF3IP3 TRAPPC14 TRIM11 TRMT2A TSC2 TSG101 TSSC4 TTC3 TTC7A TUT1 TYK2 UAP1L1 UBA5 UBE3A UBR1 UBXN11 UGGT1 UHRF1 ULK1 UPF3A UPP1 USP19 USP33 USP34 USP48 USP9X VARS2 VEGFA VKORC1 VPS54 WDR45 WNK1 WSB1 YIPF2 YIPF4 YTHDC2 ZAP70 ZBTB44 ZBTB48 ZC3H11A ZDHHC17 ZFP91 ZGPAT ZNF106 ZNF146 ZNF451 ZNF516 ZNF562 ZNF618 ZNF638 ZNF655 ZNF692 ZNF740 ZNF746 ZNF76 ZNF808 ZNF83 ZZEF1

Column: advancesADV2021004571-suppl5.xlsx-SRSF2mut_Tet2_AML_Beat-Gene_Symbol
Caption: Click here for additional data file
Genes (907): AAMP AARS1 AARS2 AATF ABCA7 ABCB7 ABCC1 ABCD3 ABHD10 ABHD14B ABI2 ABLIM1 ABR ABTB1 ACACA ACADM ACAP3 ACER3 ACOT8 ACP6 ACSS1 ACTR6 ADGRG1 ADPRH AFF4 AIFM1 AKAP10 AKAP11 AKAP17A ALAS1 ALDH3B1 ALKBH6 ALKBH8 AMACR AMBRA1 AMPD3 AMT ANAPC5 ANKMY1 ANKRA2 ANKRD13D ANKRD36 ANKRD36C ANKRD42 AP1G2 AP4B1 AP5Z1 APC APEH APTX AQP3 ARFIP2 ARFRP1 ARHGAP19 ARHGAP30 ARHGEF40 ARID1A ARL6IP4 ARMC6 ARMC8 ARRB2 ASH2L ATAD2B ATAD3B ATE1 ATF2 ATG7 ATG9A ATM ATP11A ATP2C1 ATP5MF ATP6V0A1 ATP8A1 ATRIP AUP1 B3GALNT2 B3GNT5 B4GALT1 B4GALT2 B4GALT4 B4GALT5 BACC1 BANF1 BANP BCAP29 BCKDK BCL2L12 BCL2L2 BCS1L BDH1 BIRC6 BLTP3A BLZF1 BMS1 BOD1 BOD1L1 BOLA3 BORA BRAF BRCC3 BRD9 BRMS1L BRWD1 BSDC1 BSPRY BTN3A1 C12orf43 C15orf40 C2CD2L C8orf44-SGK3 CACNA2D4 CAD CAPN7 CARF CASP8 CBR4 CC2D1B CCDC66 CCDC88B CCNL2 CCNY CCT5 CD300A CD96 CDK10 CDK4 CEBPZOS CEP104 CEP131 CEP164 CEP192 CEP43 CEP57 CEP57L1 CFAP20 CFAP298 CHD1L CHD2 CHD3 CHTF18 CHTOP CHUK CLIP1 CLK3 CLK4 CLTC CMPK1 CNOT1 CNPY4 CNTRL COA1 COG4 COPB2 COQ10A COQ5 COQ6 CPD CPNE1 CRLS1 CRYZ CRYZL1 CSF3R CSGALNACT2 CSNK1D CSNK1G2 CSNK1G3 CTNNA1 CTU2 CUL9 CUTA CUTC D2HGDH DALRD3 DARS1 DAXX DBR1 DCAF11 DCAF8 DCAKD DCK DCLRE1C DDIT3 DDX46 DDX60L DENND4C DESI2 DEXI DHX30 DICER1 DMAC2 DMXL1 DNAH1 DNASE1 DNASE1L1 DOCK5 DOCK7 DONSON DOP1A DPAGT1 DPEP2 DPH2 DPH3 DPM2 DPY19L1 DRAM2 DTNBP1 DUS3L DVL1 DXO ECHDC1 ECHDC2 ECI2 ECSIT EEF1AKMT2 EFCAB14 EGLN1 EHBP1 EHMT2 EIF1AD EIF2AK4 EIF2B4 EIF3B EIF4E3 EIF4G3 ELMO2 ELP2 EMID1 EML2 ENO3 ENTPD4 ENTPD6 ENTR1 ENTREP3 EPB41L2 EPRS1 ERI1 ERLIN1 ETFA ETV6 EWSR1 EXOC3 EZH1 EZH2 FAAP20 FADS3 FAHD2A FAM114A2 FAM131A FAM149B1 FAM193B FAM91A1 FANCE FANCI FCAR FCHSD2 FERRY3 FES FHIP2B FKBP11 FLAD1 FLOT2 FLYWCH1 FNBP4 FNTA FOXK2 FOXM1 FOXRED1 FUZ FYN GALNT6 GALNT7 GAPVD1 GBA2 GBE1 GBF1 GET4 GFI1B GFM2 GGCT GIGYF2 GK GLA GLRX3 GLT8D1 GMFG GNAS GNPAT GNPDA2 GOLGA4 GORASP1 GPBP1L1 GPD2 GRN GTF2H1 GTF3C5 GTPBP3 GUF1 HACE1 HACL1 HARS2 HAUS2 HCFC1 HCFC1R1 HCFC2 HDAC5 HDAC7 HEATR3 HIVEP1 HK1 HLA-C HMBS HMG20A HMGCR HSD17B8 HSDL1 HSF4 HSPA9 HTRA2 HUWE1 HYPK IDH1 IFI27L1 IFRD2 IFT140 IFT172 IL17RA IL6R IMMP1L IMP4 INPP5A INTS13 INTS3 IP6K2 IPO8 IPO9 IQCB1 IQGAP2 IRF3 IRF5 ITFG1 ITGB1 ITGB1BP1 ITGB3BP JADE2 JARID2 JDP2 JMJD6 JMJD7-PLA2G4B JOSD1 KAT6B KATNAL1 KCNN4 KCNQ1 KCTD20 KDM2B KDM4C KDM5A KDM5B KDM5C KIAA0319L KIF20B KIZ KLC1 KLF6 KLHL12 KLHL2 KLHL5 KMT2B KMT2D KMT5B KMT5C KPNA1 KSR1 LARP4 LARP4B LATS1 LATS2 LGALS8 LIAS LILRB1 LIN54 LMF2 LONP2 LPGAT1 LRPPRC LRRFIP2 LRRK1 LSM1 LST1 LTB4R2 LTO1 LZIC LZTFL1 MADD MAEA MAK16 MAN2A2 MAN2C1 MANBAL MAP3K12 MAP3K4 MAP4K2 MAPK8IP3 MAPK9 MAPKBP1 MARCHF6 MARCHF7 MARK3 MATCAP1 MCCC1 MCFD2 MCM7 MCRIP2 MDH1 MED16 MEGF6 MEMO1 METTL17 MGA MICAL2 MICU2 MIF4GD MIOS MLH1 MLYCD MMAB MOGS MORN1 MPHOSPH6 MPI MPP1 MPV17 MR1 MRNIP MRPL22 MRPL33 MRRF MS4A6A MSI2 MSTO1 MTA1 MTA3 MTHFD2 MTMR12 MTMR14 MTO1 MTOR MTR MTRF1L MTX2 MX1 MYG1 N4BP1 NAGK NAGLU NAGPA NARF NARS2 NBEAL2 NBPF11 NBPF26 NBR1 NCOR1 NDC1 NDUFAF3 NDUFAF5 NDUFAF6 NECAP1 NEK4 NET1 NFATC1 NFATC2 NFE2L1 NFKBID NFS1 NGLY1 NIFK NIPAL2 NLRC3 NLRX1 NOL8 NOP2 NOP9 NPC2 NPHP3 NPRL2 NPRL3 NR1D2 NRAS NSD1 NSMCE2 NT5C2 NTMT1 NTPCR NUCB2 NUDT5 NUDT9 NUMB NUP107 NUS1 NUSAP1 OBI1 ODF2L OGFOD2 OS9 OSBPL11 OSBPL2 OSBPL3 OSBPL7 OSGEP OTUD3 OTUD5 P2RX5 P4HTM PABPC4 PALS1 PAPOLA PAQR3 PAQR4 PARL PARP6 PARP9 PARVG PCF11 PCID2 PCK2 PCM1 PCNX4 PCYT2 PDE3B PDHA1 PDIK1L PDK1 PDK3 PDZD11 PELI1 PER1 PEX7 PFDN2 PGPEP1 PHF12 PHF19 PHF7 PHF8 PHIP PHKB PIBF1 PICK1 PIDD1 PIGG PIGN PIK3C3 PIK3CA PIP4K2A PIP5K1C PITRM1 PKD2 PKN2 PLA2G15 PLA2G4B PLAA PLCB2 PLD4 PLEC PLGRKT PLXNB2 PNISR PNKP POLD2 POLDIP3 POLL POLM POLR1B POLR3H POP5 POT1 PPA2 PPIA PPIE PPIL3 PPOX PPP1R12A PPP1R8 PPP2R5D PPP2R5E PPP3CA PPP4R1 PRDM8 PRKAR2B PRPF4 PRR12 PRRC2C PRRG4 PRXL2B PSMB9 PSMD4 PTGES3L-AARSD1 PUM1 PUS3 PWWP2A PXMP2 QPCTL RAB28 RAB34 RAB44 RABEP2 RABGAP1 RABGAP1L RABGEF1 RABL3 RALGAPB RANBP10 RARS1 RASA2 RASSF4 RB1CC1 RBBP5 RBCK1 RBM10 RBM23 RBM28 RBPJ RC3H2 RDH11 RELCH REST REV3L RFWD3 RFX8 RGS14 RHBDF2 RHOT2 RIC8A RIMKLB RIT1 RMP64 RNASEH2B RNF123 RNF31 RNF4 RNF8 RNH1 RNPS1 ROGDI RPAIN RPE RPL29 RPP14 RPRD1A RPS6KA3 RRM2B RRP7A RSAD1 RSKR RSL1D1 RSRC2 RTN4 RUFY1 RUVBL2 SAMD4B SAMD8 SCAI SCARB1 SCARB2 SCLT1 SCLY SCRN2 SCYL1 SEC24B SEC31B SELENOO SEMA4D SESN2 SETD3 SETD5 SETDB2 SFSWAP SFXN5 SGPL1 SGSM3 SH2B1 SH3BP2 SIK3 SIKE1 SKAP2 SLC15A3 SLC15A4 SLC16A5 SLC19A1 SLC20A2 SLC25A1 SLC25A13 SLC25A14 SLC25A25 SLC25A26 SLC25A29 SLC25A43 SLC25A45 SLC26A6 SLC27A3 SLC35B2 SLC35H1 SLC38A2 SLC5A6 SLC9D1 SLFN11 SLTM SMARCAD1 SMCHD1 SMG1 SMIM19 SMIM29 SMPD1 SMTN SNRNP70 SNRPA1 SNX11 SP140L SPAG9 SPCS1 SPG11 SPICE1 SPPL3 SQLE SRBD1 SRD5A1 SRD5A3 SRSF2 ST3GAL3 ST7 STAB1 STAT2 STAU2 STK11IP STK39 STRBP STRIP1 STT3B STX10 STYXL1 SUCLG2 SUGP1 SUMF2 SUN1 SUOX SUPT20H SUPV3L1 SYNE3 SYVN1 SZT2 TAF2 TAMM41 TARBP1 TARS3 TASOR TBC1D14 TBC1D2 TBCEL TBL2 TCF7L2 TCFL5 TDRD7 TECPR1 TEP1 TES TESMIN TFB2M TFRC THOC6 THTPA THUMPD2 THUMPD3 TIMCC TIMM21 TINF2 TLE4 TMC6 TMCO4 TMEM141 TMEM150A TMEM154 TMEM170A TMEM184C TMEM205 TMEM214 TMEM216 TMEM230 TMEM237 TMEM259 TMEM65 TMEM87B TMUB2 TNFRSF14 TNPO3 TNRC18 TONSL TOP2B TOR1AIP1 TP53BP2 TP53I3 TPCN2 TPD52L2 TPP2 TPRA1 TRAPPC1 TRAPPC10 TRAPPC2L TRAPPC8 TRIM11 TRIM24 TRIM5 TRIM56 TRIP11 TRIP12 TRIP4 TRIT1 TRMT1 TRMT2A TRPV2 TRRAP TSEN54 TSPAN14 TSPOAP1 TSTD2 TTBK2 TTC13 TTC14 TTC27 TTC3 TTC8 TTF2 TUBE1 TUBGCP5 TUT1 TYW1 UBA5 UBA6 UBE2K UBE2O UBE3A UBE3B UBE3C UBN2 UBP1 UBXN11 UCHL5 UPF1 UPP1 URI1 UROD USP13 USP24 USP33 USP37 USP4 UTP15 VAPB VMP1 VNN2 VPS26C VPS33B VPS45 VPS4B VPS8 VRK3 WASHC4 WDPCP WDR4 WDR45 WDR59 WDR7 WDR74 WDR77 WDR91 WDSUB1 WIPF1 WIPI2 WNK1 WRNIP1 WSB1 XPC YBEY YBX1 YDJC YES1 YIF1A YTHDC2 ZBED5 ZBTB48 ZBTB7A ZCRB1 ZDHHC3 ZFP36L1 ZFYVE21 ZFYVE27 ZMIZ2 ZMYND11 ZNF266 ZNF280D ZNF316 ZNF350 ZNF354A ZNF672 ZNF7 ZNF707 ZNF71
